Gene lists read by software from the paper's tables and supplementary files (Rummagene). Names were converted to human gene symbols, whatever the organism studied; row order is not kept.

Genes (10): B4GALNT1 DDB2 GTF3C5 MFAP2 NOTCH3 PTOV1 SMAP2 SNAPC2 TMEM106B ZNF865
Column: Table_2.docx-0-Gene
Caption: progression (Hauge et al., 2004). Further details of these genes are provided in the **Supplementary Table 2**  Click here for additional data file

Paper: PMC6737999
